Paper: PMC7283077
Source: Rummagene, which extracts columns of genes from supplementary tables. Genes are given as human symbols even where the study used another organism, and not in the table's order.

Column: main.nxml--Name; main.nxml--gene
Caption: of the IL6, MMP9, MMP3, and SPP1 genes and their methylation while excluding MMP7 (**Table 8**)  Human tissue verification for hub genesMedian(25 %,75 %)aMMP3TumorNon-tumorMMP9MMP7SPP1IL-6
Genes (5): IL6 MMP9 MMP7 MMP3 SPP1

Column: main.nxml--gene_symbols
Caption: of the IL6, MMP9, MMP3, and SPP1 genes and their methylation while excluding MMP7 (**Table 8**)  Human tissue verification for hub genesMedian(25 %,75 %)aMMP3TumorNon-tumorMMP9MMP7SPP1IL-6
Genes (6): MMP3 MMP9 MCC IL6 SPP1 MMP7

Column: mmc2.xls-TCGA_starburst_results-Unnamed_4
Genes (104): ME3 EPN1 SPTBN1 PCDHGA6 ADAMTS12 GGT1 B4GALNT1 SORBS2 DOCK2 RUNX1 HAS1 TRPV3 GNAZ FADS2 COL14A1 DOK4 GPBAR1 CPEB4 FRMD6 APOBEC1 PDE4A NISCH PGC CPXM2 SLC7A5 AVPR1A RUVBL1 LHX8 NKX6-1 REC8 CKMT2 TRIP13 IFITM1 KRT5 PLAC9 ZNF470 ZNF528 FAT3 CYP1B1 ZSCAN18 SLC6A2 IGDCC4 ADCY4 SLC26A3 ANKLE1 TAL1 FILIP1L ZNF135 CLIC6 HSPA12B AFF3 MDFI GNG4 GZMK ZNF671 CA9 TCF21 PTPRM SLC15A2 GPRC5B RBPMS C4BPB SEC14L1 ADAMTS20 RAB37 CLDN18 RRBP1 ADAMTSL1 NOP58 VIP C2orf72 PRDM8 ABCC1 MCM7 LHX6 BCAT1 MEIOC SPEG ZNF578 RPH3AL IGF2BP3 SAMD11 WNT7B HOXA7 SOD3 NBEA PRKDC PCDH10 ZNF132 SLC44A2 ZNF880 KCNJ13 PSMD2 ADHFE1 KALRN SPATA13 TMC5 HOXD9 FILIP1 GAD1 HOXC6 DNAH1 CNGB1 ACO2
